Paper: PMC2869165
Source: Rummagene, which extracts columns of genes from supplementary tables. Genes are given as human symbols even where the study used another organism, and not in the table's order.

Column: 6605665a.nxml--Unnamed_1
Caption: confirmed up- and downregulated expression of genes in cachectic vs controls patients by RT-qPCR (**Table 3**)  Confirmation of microarray results with RT-qPCRCell adhesionITGB5LOXL2MFAP4ACTN1ECM2DPTExtracellular matrixLTBP2fFBLN1CILPActin cytoskeletonSPTAN1MitochondrionCOX8afCYC1PC
Genes (70): MAP1B SLIT2 CRYAB SYNPO NPR3 TNFRSF25 TUBB2A THSD1 PTPRU SULT1A2 MID1 SPTAN1 SPAG17 ZBTB47 RAB30 IRF2BPL VGLL3 PLEKHO2 PMM1 NQO1 SQLE SOBP VLDLR TRPM4 FSTL3 FREM1 KCTD11 TUFT1 SLC24A3 C1orf198 EHBP1 ST6GALNAC1 CALHM5 SFRP2 PLAC9 GGCT HEXIM1 COX8A SFRP4 TRIM16 ADH1C S100A4 PLXNA1 LTBP2 LEP RASSF9 OGFRL1 AQP3 ACTN1 NOTCH3 CAP2 HTRA1 SEMA3C BCAT2 PLPPR4 ANKDD1A SEMA3B ADAM22 CCND2 SNX33 NEXN GDF10 PDE4DIP ANGPT1 FADS3 ARMC7 DIXDC1 CCN5 FGF1 GRB14

Column: 6605665a.nxml--Unnamed_0
Genes (12): LOXL2 CYC1 LTBP2 ITGB5 MFAP4 FBLN1 ACTN1 SPTAN1 ECM2 DPT PC CILP
